Source: Rummagene, which extracts columns of genes from supplementary tables. Genes are given as human symbols even where the study used another organism, and not in the table's order.

Genes (6): KLF14, IL6, HK2, ALDOB, LDHB, ENO1
Column: 41423_2021_Article_806.nxml--Gene
Caption: Total RNA was extracted from samples using TRIzol reagent (#9**1**)  Sequences of the primers used for this studyKLF14HK2ENO1IL-1βIL-6ALDOBLDHBβ-Actin

Paper: PMC8976055
